Paper: PMC12053886
Gene lists read by software from the paper's tables and supplementary files (Rummagene). Names were converted to human gene symbols, whatever the organism studied; row order is not kept.

Column: JEV2-14-e70083-s003.xlsx-Sheet1-Table_S3_related_to_Figure_2B_S4B_The_effect_of_EVs_on_cytokine_secretion_in_monocyte; JEV2-14-e70083-s005.xlsx-Sheet1-Table_S4_related_to_Figure_2C_S4C_The_effect_of_EVs_on_cytokine_secretion_in_monocyte-derived_macrophage
Genes (51): CCL1, CCL11, CCL13, CCL15, CCL17, CCL19, CCL2, CCL20, CCL21, CCL22, CCL23, CCL24, CCL25, CCL26, CCL27, CCL3, CCL4, CCL5, CCL7, CCL8, CX3CL1, CXCL1, CXCL10, CXCL11, CXCL12, CXCL13, CXCL16, CXCL2, CXCL5, CXCL6, CXCL9, HGF, IL10, IL13, IL15, IL17A, IL18, IL1RN, IL2, IL3, IL4, IL5, IL6, IL7, IL9, KITLG, LIF, MIF, TNF, TNFSF10, VEGFA

Column: JEV2-14-e70083-s007.xlsx-Sheet1-Table_S5_related_to_Figure_2O_The_effect_of_EVs_on_cytokine_secretion_in_RAW264_7_cells
Genes (16): CCL11, CCL2, CCL3, CCL4, CCL5, CXCL1, IL10, IL13, IL17A, IL2, IL3, IL4, IL5, IL6, IL9, TNF
